Paper: PMC12441128 (part 1 of 3)
Gene lists read by software from the paper's tables and supplementary files (Rummagene). Names were converted to human gene symbols, whatever the organism studied; row order is not kept.

Column: 42003_2025_8799_MOESM4_ESM.xlsx-Fig_3-Unnamed_3
Genes (775): TPM1 CD3D ITK TGFB1 RELT VIM PTGES3 ITGA2 IL22RA1 MAF INS SOX9 CD14 BATF3 RUNX3 NLRC4 DST B3GNT7 IL17D VWF ANGPT2 IL27RA CDKN1A ICAM1 AXL CD79A PPARG CXCR4 PTGDR2 IL17RE EFNA5 EMP3 MKI67 PTPRCAP ADGRA2 IGFBP3 IFIT1 GZMH C1QC CD27 CD68 EGFR JUNB CTNNB1 HSD3B2 EPHA4 SNAI1 KRT16 IL2RG LGALS3 DDR2 CD84 EPHA2 IL1B COL27A1 LCN2 COL1A1 CXCL6 HSP90AB1 PTK2 TNFRSF17 HAVCR2 LPAR5 RPS4Y1 UPK3A LMNA CDH5 IL33 S100B IGFBP6 EIF5A CHGA CD80 WNT5B TIMP1 DCN HLA-DRA IL17B GPNMB OSMR IL12B ADGRB2 PTPRC GCG ANXA1 APOD CNTFR CXCL1 IL4R TGFB2 CD59 RPL21 TWIST2 CCL21 IL32 FGG SLC40A1 ATR WNT2B HLA-E KIT GDF6 COL12A1 HGF SAA1 RPL34 GDF15 RB1 TFEB TNFRSF18 CLEC7A HMGB2 SAA2 CCL20 WNT3 IGF2 XBP1 KRT18 MYL9 CLEC4D TNF NKG7 KRT7 ADGRG5 ADIRF TAP1 HLA-DRB5 C5AR2 ENG C1QB CX3CR1 IFNA1 CDKN3 IL23A LIF CCL3 CCR7 ADGRA3 NR1H2 IL10RA IL1R2 CD24 IL12RB1 CCL11 BTK TNFSF9 DDR1 PRF1 NTRK2 CASP3 AGR2 DUSP1 CEACAM6 ADGRF1 VTN NGFR BGN ICOS EFNB1 CXCL12 GDF9 CCR10 MYC KRT6B CLEC12A TNFSF10 FCGR3A NR3C1 TYROBP ACE COL9A2 ETS1 COL9A3 CD81 DUSP2 EFNA4 COL6A1 ATF3 IL33R LAIR1 ITGB1 MAML2 CD44 KDR CALM1 NRXN3 STAT6 GADD45B HLA-B PDGFA CELSR1 IGF2R YES1 FYB1 STAT5B CALD1 KRT86 ABL1 HSPA1B GNLY SLC2A4 ATG5 DLL1 TIE1 PROKR1 CXCL5 SRC CD2 LTB PSAP SERPINA1 COL11A1 DDIT3 ITGAE KRT17 BTG1 EPHA7 OXER1 CCR5 NFKB1 FLT1 CXCL3 LEP DHRS2 BMP4 CD274 CXCL8 HBB IRF4 PPARD IFITM3 SEC61G H2AZ1 MRC2 IL16 IL20RA CD47 P2RX5 CCL2 CD74 MST1R ADIPOQ HLA-DPB1 TSLP S100A9 WNT10B RSPO2 TEK NDRG1 CXCL9 PTGES IER3 ADGRG6 CXCL10 CTSW COL18A1 CD55 HMGN2 IL24 AKT1 CHEK2 CXCL2 OASL IFNAR1 INHBB TSHZ2 TNFRSF1B MZT2A IL17RB STAT1 AR STAT4 IFNL2 ICAM3 PSCA QRFPR PTGES2 IGFBP5 CLEC4E BST2 PDCD1LG2 COL14A1 IL13RA1 UBE2C TYK2 ERBB3 CD83 TPM2 FFAR2 CD69 MMP10 FGFR2 EPHB3 TNFSF18 CD40 CCL23 BMP1 SQSTM1 FZD1 TNFRSF12A TNFRSF10A KRT6A BMP3 ATM HIF1A CLCF1 OLFM4 IFNB1 TLR1 MIF HSD17B2 C11orf96 CCL15 ST6GALNAC3 KRT10 CCL7 IL15 IGF1R ENTPD1 ADGRF3 KRT6C NFKBIA RARRES2 COL5A2 KRT23 OSM ATG10 CDH1 DUSP5 ACKR4 OAS2 RPL22 SNAI2 NANOG COL4A2 AHI1 DNMT1 KITLG CD70 CD5L VEGFD HCAR3 IL1RAP BMPR2 FABP4 ANGPT1 SCG5 HDAC1 CASP8 PLAC8 C1QA ITGB8 ITGA6 MX1 CUZD1 PPBP SERPINH1 MECOM LMTK1 AZU1 RBPJ BMP7 RARG IL11 SREBF1 LTBR CELSR2 CD276 IL1R1 CFD CD19 CHI3L1 CCL8 APP VEGFC CENPF KRT19 TGFB3 TLR7 CYSTM1 EPHB2 NOD2 CIDEA FOS FGR PDGFC S100P IL20 UCP1 TXK ARF1 SIGIRR SPOCK2 ST6GAL1 ADGRL4 TNFRSF10B RORA TOP2A SLPI LEFTY1 ITGB2 RNF43 HLA-C DNMT3A KLK3 FKBP11 LYZ MMP9 NCR1 SOD2 HLA-DPA1 OXGR1 ANXA2 CX3CL1 ARTN PPARA IL15RA TUBB4B PCNA SLC2A1 PECAM1 SELPLG ICOSLG KRT24 NPPC TNFSF15 DMBT1 S100A8 RIGI GPX1 TNFSF14 S100A4 MPO HSPB1 ACTA2 RGS1 COL8A1 MTOR IL2RA NOSIP CCL18 MMP7 VCAN CSF1 FES SAT1 MMP12 COL6A3 CCR1 EPCAM CCL5 IFI27 CTLA4 EZH2 ACKR3 BST1 PRSS2 EPHB4 CXCL14 PLA2R1 MGP BID EFNA1 NLRP2 CSF3 KRT1 GPER1 CD52 COL6A2 RGS2 OAS1 HBA1 THBS1 G6PD CCL19 GLUL AZGP1 PTGIS KRT14 CHEK1 BMX ITM2A FGF12 CIITA KRT5 TUBB TNFRSF4 IL18R1 FCGBP ESR1 MAP1LC3B FCER1G CXCR2 S100A6 ACVR2A CLEC4A CD8A KRT4 PTGS2 SEC23A GZMA HLA-DQA1 NR1H3 CXCR3 TTR TACSTD2 GAS6 TM4SF1 AREG WNT9A SRGN IL11RA RARRES1 CCL4 TAGLN H4C3 RARA TAP2 ATG12 CCL3L3 JAK2 EPOR TNFAIP6 CDH11 CD58 FGF7 IL6ST TNFRSF10D LYN IFNGR2 CD300A HILPDA IDO1 HCAR2 KLRB1 ITGA9 MMP3 CD164 MXRA8 CSF1R ETV5 FZD5 ITGB4 ITGA3 TNFRSF21 PIGR CXCR6 GPBAR1 KRT15 ALCAM SFN CCRL2 PDGFB IL6R NRIP3 EZR SMARCB1 COL16A1 RXRA IRF3 TNFSF4 GSTP1 VEGFA CSHL1 CD38 FZD7 HDAC11 GZMK PTTG1 TYMS SUCNR1 TNFRSF11B ZFP36 TLR5 BIRC5 ETV4 KRAS RPL37 ESAM IL34 RAMP1 IL17A RAC1 CD28 CXCL17 CASR CCL26 FN1 PTK6 VHL FZD3 COL5A1 WNT7A CSF2RB LEFTY2 PDGFRB CXCL16 CPA3 INSR LUM COL5A3 ANGPTL1 INHBA ADGRE5 STAT3 SERPINA3 WNT5A ARG1 MT1X KLF2 PHLDA2 SELENOP TIGIT HLA-A IL10 WIF1 SPRY2 NOTCH3 NLRC5 DDC BAG3 MT2A TGFBR2 FASN KRT20 NLRP1 CD3G KLRK1 CRP ITGA5 DUSP4 SOX4 IL1RN PNOC NOTCH1 LY6D COL9A1 RSPO1 IL1A FFAR4 IFIH1 EPHA3 CTSG KRT8 S100A10 CEACAM1 RARB CSF2RA CLEC2B MMP19 CLOCK CMKLR1 COL3A1 RYK HCK LDLR FZD6 ITGB6 CD53 GSN IFNAR2 TGFBR1 CXCR5 ERBB2 TOX BMP6 COL17A1 CD163 CFLAR FGF13 CD63 HLA-DQB1 MMP2 CSF2 MAPK13 BAX FGF1 SPINK1 TCL1A FGFR1 BMPR1A RXRB SPRY4 PF4 PDCD1 HSP90B1 APOA1 BMP5 CCL13 ITGAM ADGRL2 LY75 FABP5 ADGRB3 TNFRSF14 CALM2 MMP1 COL1A2 NOTCH2 CD209 GZMB IGFBP7 VCAM1 CLEC14A PTGS1 ACVR1 ANXA4 TNFSF12 CLU CLDN4 HSPA1A TWIST1 PDGFRA ADORA2A COTL1 CSK CD3E TNFRSF11A HLA-DRB1 REG1A BMP2 NLRP3 TP53 BCL2L1 IFITM1 MERTK FZD4 DPP4 CRYAB S100A2 IFNGR1 SMAD2 DUSP6 TSC22D1 TPSB2 TNFRSF9 IL10RB LAMP2 LGALS1 FPR1 CCND1 HDAC3 ICAM2 WNT7B CLEC10A ITGB5 MMP16 HSP90AA1 FGF9 ADGRF5 OAS3 MARCO JUN LAG3 CD9 IL36G JAG1 MMP14 LGALS3BP BCL2 COL15A1 SOX2 SOD1 RPL32 THBS2 CALM3 B2M ADGRE2 EGF IL12A GLUD1 CD34 COL4A1 CRIP1 IGF1

Column: 42003_2025_8799_MOESM4_ESM.xlsx-Fig_3-Unnamed_8
Genes (763): CSF3 TPSB2 CDKN3 VTN SMO CD74 IL11RA EPHB2 TGFBR1 AR OASL CLEC2D SPINK1 SERPINB5 COL6A1 IL20 EPOR KRT16 FGG BIRC5 TTR STAT4 VEGFD TNFSF10 CD34 TNFRSF12A PRF1 BID CD5L CEACAM6 HSPA1B MAF PTGDR2 KRT80 FKBP11 BST2 CFLAR CALM2 IL27RA CRYAB ITM2A LEFTY2 ITGA3 GZMB B2M MSMB GLUD1 HBA1 ADGRA3 ITGB5 VIM INHBA CDH11 P2RX5 IL1R2 TNFRSF11B IGFBP3 CD86 VHL TUBB ALCAM IL7 CALM1 HDAC4 CLEC2B HLA-C PSAP FYB1 ADGRA2 RYK CD47 BAX RAMP1 NOTCH3 IL12A XBP1 SRGN TM4SF1 WNT7A SOX2 VEGFA TYK2 TXK PROKR1 ATM KRT14 VWF GPNMB FN1 IER3 CD163 CTSG CCR7 MMP1 DDR2 EMP3 COL4A1 IL17D TLR5 ITGA2 PTGES TNFAIP6 GAS6 SCGB3A1 WNT3 COL6A3 RPL37 FFAR2 IL15 ITGA9 CENPF PTGS2 CNTFR ADGRF5 KRT19 PTGES2 CD40 WNT5B BCL2 ITGA1 FPR1 IFNL2 GPX3 CYP1B1 COL9A3 KRT6B CCL15 AGR2 IL23A HLA-B FOXF1 CX3CL1 SERPINA1 CCL18 JCHAIN ERBB3 CD37 BMP1 LTBR VCAN HLA-DPB1 RELT HSPA1A EIF5A IFI27 OXER1 LAMP2 PHLDA2 ICOS TNFRSF19 FES PIGR TNFSF15 KRAS CD44 ITGAV HCAR3 TLR8 AZGP1 CD80 TUBB4B FGF2 CALM3 OLFM4 NPPC JUNB IL17B MMP19 ANXA2 IL15RA SLPI MYC HSP90AA1 CRP IL6R SAA2 CASP3 H4C3 CD48 CEACAM1 CSF2 STAT3 IL32 PTGDS IDO1 MT2A HSP90B1 CD276 CD63 EPHA7 NR1H3 LY75 INS PTHLH ITGAE IL4R TWIST1 CLEC4A PCNA TAGLN CCL11 S100A6 FFAR4 OAS1 TAP1 TNFRSF4 THBS2 ENG APOD XCL1 CCRL2 CELSR1 FGF7 VPREB3 INSR ADGRL4 H2AZ1 SAA1 RIGI CIDEA CXCL8 CD209 NOTCH1 BCL2L1 CCL4L2 ATG12 KRT23 IL10 ENTPD1 MMP7 MTOR TCL1A FOS DHRS2 TNFSF12 CSHL1 RARRES2 TPM2 ROR1 C5AR2 SFN CD274 TLR1 HBB TLR7 CD79A HLA-DRB5 DLL1 IFITM1 SPOCK2 SIGIRR NLRP1 IL6ST HLA-DRB1 CCL5 RARRES1 ACTA2 PTGIS ICAM1 NDRG1 IL1A UBE2C TSC22D1 GLUL FGF9 RUNX3 DCN HTT EPHB3 CXCL17 PDGFB RAMP3 EFNA1 GDF9 GZMH GDF10 LGALS3 EPHA3 CRIP1 AHR FABP5 CD28 CD70 IL22RA1 CD8A CCL7 COL1A1 IL10RB CASP8 NGFR KLRB1 PTGS1 CCL20 KRT18 TEK CSF2RA KRT8 RGS2 IRF3 WNT2 IL6 IL17RB NLRC5 HGF FLT3LG TNFRSF9 CXCL12 CD164 ADGRF1 PPARD CELSR2 ACVRL1 COL14A1 FASLG FGR EPHB4 AQP3 SELPLG MAPK14 S100A10 IGFBP5 BMP2 PTK2 CXCL14 CD81 KRT24 COL5A3 P2RY12 C11orf96 WNT5A MMP12 GPX1 DDR1 NFKBIA CXCL9 PTTG1 PLA2R1 IL20RA CD2 EPCAM FZD4 KRT17 HMGN2 HPGDS ZFP36 JAG1 KLK3 NR1H4 HDAC3 DMBT1 C1QA GDF15 HDAC5 COL3A1 SMAD2 GNLY KLRK1 KRT7 IFNA1 YES1 IFNAR1 CCL3L3 OLR1 TNFRSF10B IFNGR2 MMP10 CSF2RB EPHA4 TNFRSF18 RB1 TSHZ2 S100P SELENOP IL34 RPL22 CASR PTPRCAP CD300A GADD45B ESR1 DUSP1 TOP2A FZD8 FZD6 COL5A2 CD83 EPHA2 JUN PTGES3 LCN2 ACVR1B IRF4 GZMK CD24 NOSIP IL17RE ITGB4 KDR ADIPOQ ARF1 IGF1R TNFRSF14 CD14 MST1R TNFRSF21 CLEC14A ERBB2 NFKB1 PDCD1LG2 LY6D NKG7 CTNNB1 IFNGR1 EZR NRXN1 QRFPR CDKN1A TIMP1 PDGFA HLA-DPA1 FZD3 S100A2 IL24 CCL2 MT1X COL9A2 BRCA1 CD3G CXCL16 FGF12 GSN ACVR1 LIF NRXN3 RGCC CHEK1 IL17A SOD1 IGFBP7 KRT5 SERPINA3 CSF1R CCR1 EFNB2 RGS5 RPL34 DUSP5 S100B LTB COL15A1 IL10RA ITGA6 LAIR1 FASN CDH5 KRT20 ESAM FGFR3 FCGR3A S100A9 PF4 SLC2A4 STAT6 MMP8 HSD3B2 IL2RA CD69 CST7 CLEC7A STAT1 TOX CLOCK HSD17B2 WNT10B CCL8 PPBP MIF CD19 CLEC5A RAC1 ETV5 LDLR ACKR4 COL1A2 ITGB8 BECN1 IL1B RELA C1QC FLT1 RARG COL17A1 MGP DUSP6 AKT1 DNMT3A ANXA4 COL27A1 CD4 THBS1 ANGPTL1 BTG1 MMP14 IFNL3 S100A4 ACE2 TIE1 ADGRF4 APP LPAR5 SOX9 NOTCH2 RARA BTK C1QB AHI1 IL1R1 TLR4 CLU RPL21 ADGRE5 ANGPT2 TNFRSF1A RGS1 FZD7 ITGA5 COL4A5 CXCL1 LAMP3 CCND1 SOD2 IL33R COL5A1 ST6GAL1 LAG3 NLRP3 TNFSF9 TSLP CSK CSF1 FCER1G MAP1LC3B IGF1 EFNA4 LGALS1 IL12RB1 HLA-DRA FGFR2 ICAM2 KRT6C IL13RA1 IL1RAP CXCL5 SEC23A ATF3 OSMR STAT5A VSIR CXCR3 SLC2A1 JAK1 KIT CXCL3 BAG3 EGF EZH2 S100A8 MMP9 KRT15 COL12A1 CCL26 LGALS9 ADM2 FFAR3 HILPDA KRT10 CCL3 ETS1 ANXA1 FGF1 LGALS3BP HSP90AB1 IL11 NRG1 NR3C1 CD9 HSPB1 FYN COL4A2 PDCD1 CD68 PDGFC IL18 IFNB1 SNAI1 ELANE HCK PRSS2 TNFSF13B DST CD52 ITGB2 HCAR2 CXCL6 ACE EPHB6 FZD1 PDGFRA CDH1 CLEC12A OXGR1 PDGFRB HLA-DQB1 SOX4 MXRA8 BMP3 TYMS PNOC COTL1 FZD5 TGFB3 SMARCB1 COL18A1 LUM MARCO HLA-A MAML2 MPO GPER1 CLCF1 SAT1 TNFSF14 SMAD4 RPL32 TNFRSF11A FCGBP JAK2 DDC CCL28 CALD1 GSTP1 LMNA IL12B MRC1 MYL9 LYZ CAV1 BMP5 MKI67 MZT2A BST1 BMP7 ICAM3 SPARCL1 TLR3 WIF1 PPARG COL16A1 SRC PSCA IGF2 CCR2 RSPO2 RORA EFNB1 MECOM IFITM3 PARP1 COL11A1 COL8A1 CLEC4D CCR10 CD3E NPPB PPARA CYSTM1 CXCL2 CD55 AXL OAS3 BGN KRT6A CLDN4 IL16 IL12RB2 OSM VEGFC EGFR ACKR3 CLEC4E PTPRC CXCL10 CXCR6 AZU1 RBPJ ADGRG3 GDF6 DPP4 IL2RG UPK3A TIGIT COL6A2 NLRP2 CCL13 TGFB1 RAC2 MRC2 RPS4Y1 DUSP2 SPRY4 CD59 KRT86 TPSAB1 HIF1A HCST TACSTD2 HMGB2 ABL1 CALB1 SERPINH1 TNFRSF10A FCRLA BMP4 TNF SNAI2 BBLN DUSP4 IGFBP6 CD3D CXCR2 OAS2 HLA-DQA1 CPA3 CD58 SLC40A1 PLAC8 IL17RA ATR ADGRF3 KLF2 RARB ADGRG5 ADGRG1 STMN1 TAP2 ICOSLG HLA-E CD53 CCL21 TBX21 VEGFB MMP2 FGFR1 ACKR1 SPP1 TFEB WNT7B G6PD ATG5 TPM1 MET SMAD3 BMPR1A

Column: 42003_2025_8799_MOESM4_ESM.xlsx-Fig_3-Unnamed_13
Genes (640): MERTK ITGB8 FYN SCG5 H4C3 BTK MAF GZMH CCL21 CCL19 IFNGR1 NPPC KRT8 DUSP6 RPL21 IL11 DLL1 SOX4 PTHLH YBX3 CSF2RB EPHB4 PTGES2 ITK CD28 HAVCR2 KRT23 ABL1 TWIST1 IGF2R RARRES1 LEFTY1 NDRG1 SPOCK2 LAIR1 VEGFA VSIR WIF1 CTNNB1 MIF IFNL3 GZMK ESAM CCL3L3 ITM2A ESR1 ACVRL1 CD9 VHL COL1A1 TIGIT RAC2 PSAP NFKB1 RBPJ CD47 TPM1 CSF1R HLA-C CXCL12 IL2RA ADGRG3 ATM TYK2 HLA-E MMP7 TLR2 ITGAL CD83 CXCR5 CAV1 CCL26 ATG12 TAP2 UPK3A IFNGR2 RAMP1 CLOCK FGF1 SERPINA1 CD86 PLA2R1 MKI67 LGALS1 TNFSF13B CD3E HLA-DRA AHI1 IFNAR1 HLA-DPA1 IL3RA CHEK2 DUSP5 S100B RORA PPARA CCL15 ITGAV S100A10 VEGFB KRT14 HSP90AA1 IFITM3 SELENOP DNMT1 GPX3 ITGA9 EPCAM ITGA1 CCR7 HLA-A BRCA1 HGF CD59 CCL18 CD4 GNLY GSN BMP1 GPBAR1 BCL2 INS FZD6 NOTCH1 XCL1 S100A6 AKT1 IFI27 MMP14 GLUD1 CNTFR LYZ CHI3L1 TEK PDGFB TUBB4B EPOR YES1 VCAN COL5A3 SNAI2 SYK MT2A TIMP1 NOTCH2 SERPINA3 BAX PECAM1 TNFRSF1A IFIH1 CXCL8 IL7R CCL4L2 CD38 NOTCH3 ICOSLG FAS IL6ST IL11RA KLRK1 MAPK14 RPL22 TNFRSF21 SERPINH1 CEACAM6 IL1RAP SAT1 HIF1A HLA-DQB1 FCER1G ICAM3 JAK2 ATG5 DDC MYC CD80 ST6GAL1 TCL1A GLUL GAS6 CD276 COL17A1 CD27 ALCAM PNOC IL12A OLFM4 BMPR2 TOP2A FOS PTGDS PPBP CALM2 NANOG RGS5 CXCR6 FLT3LG FGR C1QB CTSW IDO1 HSP90B1 GPR183 CD34 MMP2 SLC40A1 IL23A FCRLA FASLG COTL1 CSF1 GZMA LIF APOD CD163 LCN2 PCNA NR3C1 OAS2 SMAD3 HBA1 PTTG1 COL6A3 IGFBP5 PF4 TNFSF10 CD209 PTGES3 SOD1 THBS1 THBS2 BID ETV5 HSD3B2 S100A9 CCR1 PTPRC CRP MMP12 IGF1 KRT17 HCAR3 SOX9 BMP3 SRGN CCR2 HLA-DRB5 IFNB1 KLF2 MAP1LC3B LUM PDCD1LG2 RPL37 BGN DCN CD8A LAMP3 PRSS2 CFLAR KRT24 SPARCL1 HLA-B DUSP1 TNFSF14 ITGA2 TNFRSF14 ITGAX CD48 CFD IL27RA FCGR3A XBP1 RAD51 TLR4 AZU1 PARP1 IL10RA IL1RN MMP9 CCL5 JUNB IFITM1 IGFBP7 TNFRSF12A CLEC2D BMP4 COL6A2 CD19 RPL32 CD3G C1QC IL1R2 IL17D CXCL16 FZD4 BTG1 CD74 GSTP1 MT1X EFNA4 SPP1 PTGDR2 CCL4 IFNAR2 H2AZ1 WNT5B S100A4 STMN1 RELT KRT19 IGFBP6 PIGR ICAM2 FGF7 TNFRSF9 CLDN4 ADGRE5 HLA-DRB1 JUN RGS2 ERBB3 ARF1 CXCL3 TLR1 FYB1 TGFB3 COL15A1 GDF6 BECN1 RELA RXRA NLRC5 CD69 EPHA3 CALM3 COL9A2 CXCR4 SCGB3A1 STAT6 CSF3 EZH2 SNAI1 CTLA4 CD14 PTK2 PTPRCAP DMBT1 HDAC11 DDR2 STAT3 RARRES2 RGS1 LYN WNT10B HSPA1B ICAM1 IL2RG SPRY2 FGG PDGFA GPX1 KRT15 CLEC14A TGFB1 PTGS1 IL17B VIM TNFRSF10D DDR1 IL4R POU5F1 ENG RAC1 UBE2C ITGB1 COL1A2 B2M SELL KRT6B KRT86 COL5A2 LEFTY2 HSPB1 SOX2 IGF2 IL15RA MZB1 COL12A1 CDKN3 ABL2 MMP19 RARA IL6R HDAC3 TPSB2 RNF43 TSC22D1 HDAC4 EPHB3 COL6A1 CTSG CXCR3 IL20RA DUSP4 TLR8 KRT5 ST6GALNAC3 PLAC8 IL16 KRAS VWF TAGLN COL8A1 CRIP1 FGF9 INSR ITGAE GPNMB MRC1 ADGRG5 ITGB5 EIF5A MYL9 IL17RB CSHL1 MZT2A ETV4 CSF2 FLT1 CD37 CLEC4A ACVR1 IL15 IL6 LPAR5 CCL3 BIRC5 KRT13 LMTK1 TNFRSF11A CXCL10 TLR5 AREG PRF1 RUNX3 C1QA CD68 APP FN1 IL2RB IL34 COL18A1 CD70 ACE2 TAP1 ANXA1 ETS1 FKBP11 LTBR TM4SF1 HILPDA STAT1 KDR CASP3 CD84 TSHZ2 CD44 CD53 WNT7B CALD1 TNFSF9 PTK6 IER3 CASP8 KRT7 HTT CCRL2 CD36 JCHAIN COL27A1 CDH1 CD58 LGALS3 EFNA1 GDF15 IL32 CDH5 CLEC2B HMGB2 GATA3 IL17RA SPRY4 BAG3 REG1A CD24 CIITA SQSTM1 CLEC7A HCST CX3CL1 LTB IL12B AGR2 MET VTN SAA1 FOXF1 IL33 ADGRF5 CD2 SMAD4 TWIST2 EMP3 OAS1 INHA SMAD2 CD5L CCL13 TYMS TNFRSF1B PDCD1 CLCF1 C11orf96 CSK ITGA5 EFNB1 KRT18 FZD7 CCND1 KRT16 HSPA1A COL5A1 CXCL9 IL10RB BMP5 TUBB IL18R1 TNFRSF18 CD52 ACTA2 BBLN FPR1 MX1 RGCC IGF1R CD63 FES MAML2 BCL2L1 ITGB4 COL9A3 QRFPR ITGB2 ZFP36 NOSIP NOD2 ARHGDIB HSP90AB1 CCL20 ITGB6 EFNB2 TNFRSF4 DUSP2 MGP LAG3 DPP4 JAG1 CLEC12A ICOS INHBB SFN AHR IRF3 SOD2 IRF4 COL4A1 OASL NR1H3 CMKLR1 FGFR1 HDAC1 FABP5 JAK1 RPS4Y1 TPM2 SIGIRR ATF3 CDKN1A GZMB CYSTM1 LGALS3BP ENTPD1 TYROBP IL12RB2 LGALS9 MRC2 TP53 KRT20 FFAR3 NR1H2 CALM1 ADIPOQ IL13RA1 IL22RA1 IGFBP3 SPINK1 DST CD164 EPHA2 KRT6C CD3D IL1R1 HLA-DPB1 EZR CENPF GADD45B ANXA4 TNFRSF10B CD274 CHEK1 KRT6A CXCL2 STAT5A CD40 CD81 COL3A1 CCL2 STAT4 CSF2RA TNFSF12 ATR FFAR4 NFKBIA HLA-DQA1 SMARCB1 CXCL14 COL4A2 EPHB2 TGFBR1 ANXA2

Column: 42003_2025_8799_MOESM4_ESM.xlsx-Fig_3-Unnamed_18
Genes (560): OAS1 COL6A2 VCAN VSIR SMAD3 CD55 IL1R1 RBPJ DST TNFRSF18 BMP4 ATR EZH2 EFNB2 LGALS1 EPOR S100A4 VHL HCAR3 COL9A3 ITGB8 RARRES1 TGFB1 CD209 FGG COL6A1 XCL1 TGFBR1 DDC HCK MT2A IER3 THBS1 CTSG TNFSF4 EMP3 CXCL2 NDRG1 AZU1 DNMT3A FASN SOD1 IL12A IFITM3 ERBB3 FCRLA TNFRSF14 BST2 NANOG FOXF1 SMAD4 KLK3 ADGRF3 TAGLN RB1 IL10RA COTL1 FCGR3A ENTPD1 ETS1 COL4A2 RPL37 WNT5B ITGA1 SEC23A TAP1 CLEC14A ICAM1 NR3C1 AHR CCL4 HLA-E BMPR2 MRC2 POU5F1 GZMB CHI3L1 ATG5 FFAR3 CSF2RB OAS2 RPL32 PARP1 ATG10 ESAM CCL18 CCL13 PHLDA2 CD48 RGS2 CXCR6 ADGRG6 ICAM3 MGP ADIPOQ DCN FN1 CSF3 TP53 IRF3 STAT1 KRT16 SEC61G HSP90AA1 TPM1 WIF1 CD80 JUN VEGFA GSN SPP1 SNAI2 IGFBP6 MECOM IL17B CXCL12 GPNMB FGF1 RIGI B2M MT1X TNFRSF13B TGFBR2 CCL4L2 SELENOP PDCD1LG2 KRT18 HAVCR2 PTGES2 EPCAM TNFRSF10D CCL2 CD276 BCL2 FFAR4 LYN TNFRSF1A KRT8 NFKBIA GLUD1 JAK2 TGFB3 HSPA1A HDAC3 VTN CALM2 CASP3 HMGB2 SMAD2 CXCL16 CD274 NOTCH1 FES MMP7 FGFR1 DLL1 SRC CLEC12A SAT1 ATG12 TLR2 PTPRC TNFSF10 PRSS2 SERPINH1 ETV4 NFKB1 EFNA1 CCL20 YES1 KRT15 ICOSLG ICAM2 IGF2R RAC1 IL11 IL11RA FZD4 TNFRSF9 MMP14 CCND1 RUNX3 HLA-DPA1 PLAC8 CD70 FYB1 KRT6A RXRA ITGAX MZT2A IL23A CIITA CD68 SPRY2 HLA-DRA S100A9 CD300A CLEC10A SLC40A1 INSR TWIST1 CD3E COL18A1 HSPB1 CD59 IL4R TSC22D1 SYK RGS1 LAIR1 SCGB3A1 RARG AHI1 COL1A2 IL6R SOX2 BAG3 CCL5 SFN CD40 ITGAV AREG HSD3B2 FABP5 RARRES2 IL10RB KRT19 PECAM1 STAT3 CD63 PTTG1 TM4SF1 CD74 MAML2 LTBR APOD S100P SREBF1 TNFRSF21 GDF6 H4C3 CD53 KRT6C LDLR EFNB1 G6PD SOX4 ANXA2 ERBB2 IRF4 CX3CL1 FKBP11 CTNNB1 ITGA5 JAK1 MAP1LC3B TIMP1 MAPK13 CXCL8 CCL21 CD47 HLA-DPB1 IL18 BIRC5 IDO1 STAT4 TNFSF9 TSHZ2 ADGRE5 CD81 PCNA C1QB RARA DHRS2 ADGRF5 HIF1A CTSW LIF BID NOD2 CMKLR1 IFIH1 IL2RA CD34 GZMH IFNGR2 TOP2A EZR CNTFR LGALS3 RXRB MMP9 COL3A1 CALM3 ITGB5 INHA HLA-DRB5 TPM2 IL16 LGALS3BP CD8A ITGA6 DDR1 TUBB4B HLA-C CLEC4A LMNA BCL2L1 CSF1 KRT20 IFNAR1 COL1A1 IL2RG DPP4 CSF2RA CFLAR BBLN COL5A3 CD44 AKT1 SERPINA1 ALCAM HCST TUBB COL9A2 EPHA2 RYK HDAC1 DNMT1 HILPDA WNT7B S100B IL17D TIGIT IGFBP5 FOS OLFM4 SRGN LAMP2 DMBT1 HSP90B1 IL27RA SNAI1 PDGFA CD52 NOTCH3 IL17RE MKI67 CXCL3 CD37 YBX3 PTGDS ST6GAL1 ESR1 CCL3 HDAC4 CD83 CLEC2B EPHB3 KLRK1 BTG1 CD69 GAS6 FGF7 CD3D NLRC5 MAF NOTCH2 ARHGDIB IL32 CHEK1 LYZ KRT7 ICOS IFNGR1 C1QC S100A6 RAC2 SPINK1 LCN2 PSAP DDIT3 VEGFC RGCC ADGRE2 TNFSF14 ABL2 CLEC7A ZFP36 HLA-B FYN FLT1 ENG RPL22 S100A10 PLA2R1 HSD17B2 CXCL10 GLUL ADGRG3 C11orf96 GDF15 GPR183 STAT5A FLT3LG TNFSF13B LGALS9 TLR4 ANXA1 DUSP4 IL1RAP RELA IL1RN NR1H3 HLA-DQB1 UBE2C VIM STMN1 CDH5 MRC1 QRFPR GSTP1 IFNAR2 VEGFB CD164 RPL21 MAPK14 TEK CCR5 GADD45B KRAS PTK2 CDKN1A NR1H2 CD5L SAA1 IFNL3 IL15RA TYROBP CD14 CXCR4 TPSB2 FAS TNFRSF10B CCL3L3 PTGS1 HSPA1B GPX1 BTK CXCL9 IL12B HBA1 IL13RA1 CCR1 KDR PTGDR2 ITGAM ANXA4 CFD CD2 THBS2 APP ITGAE AGR2 REG1A OAS3 IGF1R IL6ST CCL26 AZGP1 IGFBP7 IL20RA TLR1 HSP90AB1 CDKN3 TNFSF12 ACE DUSP1 TYK2 HLA-A CCRL2 IL17RA ADIRF SERPINB5 BGN IFI27 KLF2 CALD1 CD24 CDH1 RAMP1 RELT TLR8 FFAR2 TAP2 H2AZ1 NOSIP STAT6 CCL15 ATF3 FZD5 FGR TNFRSF12A RPL34 SQSTM1 ITGAL GPX3 EFNA4 IL15 CLEC4E KRT14 FZD7 C1QA EPHB4 ITGB2 NGFR BAX CHEK2 KRT17 ITGB6 SOD2 ETV5 DUSP5 GNLY MX1 HTT CD84 KRT86 CRP ITGB1 TNFRSF1B CALM1 TNFRSF4 IL34 CRIP1 CD9 FPR1 HLA-DRB1 CD86 MST1R FZD1 IFITM1 FCER1G CAV1 LTB NPPC RPS4Y1 CD163 CD4 PTGES3 JUNB MMP12 CENPF EIF5A PIGR HLA-DQA1 DUSP6 CXCL14 CLDN4 IL17RB

Column: 42003_2025_8799_MOESM4_ESM.xlsx-Fig_3-Unnamed_23
Genes (596): FABP5 NLRC5 IGF1 PTGES2 SLC2A1 NOTCH2 SPRY4 ADIRF CX3CL1 HLA-A IL17RE CSF2RA RSPO2 TAP2 CD84 CD36 CCR1 TNFRSF1A WNT7B MMP7 HBA1 CD5L FES CCR5 THBS2 CD209 NOSIP UBE2C CD4 YES1 IL16 RARA HLA-DPA1 CAMP PTGDR2 PRSS2 DUSP5 CCL28 KRT17 TGFB3 OSMR LAIR1 GADD45B DUSP2 IL1RAP RBPJ TNFRSF11B TNFSF13B SPINK1 DDR1 ACVRL1 MYC GZMH IL2RA MZT2A CXCL9 FLT1 CCR7 KRT6C HSPA1B IFNL3 MTOR H2AZ1 CASP3 IL11RA FCER1G RB1 PPARG BAX IFIH1 KLRK1 GPX1 CD300A FYB1 CD164 LDLR AREG CD37 PTGES3 KRT5 ABL2 ITGAX GSTP1 CD14 STMN1 RGS2 EFNA4 CHEK1 S100A4 XBP1 BST2 S100A10 SCG5 SMAD4 MKI67 STAT1 NDRG1 B2M ITGA6 TAP1 SPP1 NLRP2 NOTCH3 HLA-DQB1 COL15A1 CLEC10A BTK ANXA2 AHI1 COL9A2 ITGA5 CD74 DPP4 TUBB ADIPOQ SPARCL1 TNFRSF10D FGF7 SYK FN1 KRT24 PSAP FZD3 LMTK1 ZFP36 IL27RA REG1A CCL3 IFNGR2 TNFRSF10B CD48 SRC GSN JUN BTG1 LYN OAS3 VEGFB CASR G6PD EPHB2 IRF3 KRT16 COL12A1 NLRP3 OXER1 IL17RA IFNAR2 CCL19 CALM1 ATR RPS4Y1 PTPRC GPNMB TIMP1 C1QC TNFRSF14 COL6A1 ARF1 CD68 HSPA1A ATF3 ATG12 SERPINA1 SELENOP NFKB1 AKT1 KRT6A TM4SF1 MAPK13 EGFR HIF1A EMP3 RYK ITGB1 CRIP1 IL1R1 TYMS KRT19 ICAM1 RARRES1 APOA1 RELA COL5A3 CD44 WNT3 HCST MET GZMB CCL5 COL4A1 CD80 MS4A4A FGF1 IL12B GLUD1 SQSTM1 HAVCR2 IL15RA SMAD3 PTK6 CD53 S100A9 PARP1 CRP RGS5 LMNA RPL21 HDAC11 ESR1 SERPINB5 FFAR4 IL2RG C11orf96 ADGRF3 CCL20 EPHB4 TNFRSF18 IL24 IGFBP3 TAGLN CXCR2 BGN CTNNB1 IL11 ERBB3 HLA-DPB1 CCL3L3 IL20RA FGFR1 CYSTM1 GAS6 OXGR1 CD3E ANXA4 FKBP11 PPARD CCND1 CCL13 PDGFA MST1R CDKN1A CCL8 VSIR CD55 IL17RB TNFRSF21 ANGPTL1 ETS1 AGR2 GDF15 PLA2R1 NFKBIA MAF NPR3 RIGI ITGB4 RAC1 NPPC MRC1 CD24 PHLDA2 HDAC1 OASL ITGB5 DLL1 CNTFR ITGA1 MMP14 DUSP1 HLA-C CXCL16 CD163 CXCR4 RARRES2 EPHA2 YBX3 POU5F1 LGALS1 BCL2L1 CD63 TPM1 COL9A3 NOD2 CCL4 WIF1 NR1H2 IFNGR1 AHR GNLY APOD SMARCB1 SEC23A IFI27 BMPR2 BECN1 SEC61G TNFSF8 EZR COL6A2 COL16A1 IFITM1 PDGFC RXRB BID MX1 FPR1 FFAR3 ETV5 ST6GALNAC3 CD40 ENTPD1 TLR1 GDF10 SNAI1 BMP4 IGFBP7 ADGRF5 TNFSF10 KRAS FASN SAA1 CFD IL6ST CLOCK IDO1 GDF9 HSD17B2 VEGFA TP53 TNFRSF1B CXCL3 TGFBR1 MIF HLA-B CD28 ITGAV CD83 DMBT1 HLA-DRB5 ICOS IL17D HMGB2 ITGB2 CASP8 LTB INSR NPR2 CD69 TNFAIP6 CD9 HMGN2 BMP3 IL18 JAK2 CLEC14A CALD1 SREBF1 CAV1 PTGES KRT14 PIGR CCL15 CD274 MMP9 TFEB ITGB6 IL23A S100B IL22RA1 RPL34 EPCAM RUNX3 ADGRG6 CXCL14 TLR8 COL27A1 PCNA CSK FZD5 CALM3 GPX3 IL1A EPHB3 KRT18 RPL32 ARHGDIB C1QB ADGRE2 SOX9 MGP KLF2 TSC22D1 MT1X RPL22 SFN TNFRSF12A KRT20 HSP90AB1 TWIST1 RAMP3 CSF3 OAS1 BBLN CD70 COL4A2 CLEC4A STAT5A ATM NTRK2 TLR4 IL4R MAML2 ADGRL1 THBS1 FZD4 CTSG TPSB2 ARTN JAK1 ATG10 TGFBR2 ABL1 LGALS3 SMAD2 PTGDS KRT10 CLEC12A LCN2 ETV4 ITGA2 BRCA1 INS TNFSF9 NR1H3 ACKR4 RGS1 CD34 BMP2 CMKLR1 CD81 HSP90B1 EZH2 EFNB1 TGFB1 BMX VTN SNAI2 ALCAM MRC2 IL10RB HCAR3 KRT15 CCL11 SOX4 HSP90AA1 ICOSLG SPRY2 AXL KRT8 XCL1 CD8A GLUL KITLG IGFBP6 KRT7 CCL21 FZD7 HTT ATG5 FCGR3A CD47 AZU1 JAG1 IL13RA1 KRT80 CSF1R LTBR CD2 FAS FOS IFITM3 QRFPR S100P IL10 NOTCH1 UPK3A CXCR3 MERTK CTSW STAT6 EFNB2 ERBB2 SERPINH1 TYK2 EFNA1 MMP12 OLFM4 CIITA CSF1 IL32 COL18A1 ICAM2 CFLAR MAP1LC3B RNF43 CDH1 TPM2 RPL37 CLEC2B DNMT1 IER3 CLCF1 FZD6 BAG3 EIF5A PECAM1 SRGN JUNB AZGP1 MECOM SOD2 HDAC3 LGALS9 CD59 RGCC CXCL10 SOX2 DUSP6 FOXF1 VHL COL3A1 LYZ ADGRE5 BCL2 NRG4 IL10RA CD58 ADGRG1 CLDN4 VCAN CSF2RB VIM LAMP2 ENG HLA-DRA OAS2 IL1RN ADGRG3 HSD3B2 COL1A1 DUSP4 TLR2 IL6 TOP2A CCL2 MT2A CLEC7A TSHZ2 FGR ITGAL HLA-DQA1 HLA-DRB1 CD52 HLA-E TYROBP S100A6 APP ST6GAL1 FCRLA SLC40A1 CHI3L1 HILPDA IGF1R FLT3LG RAMP1 IGF2R TCL1A KRT4 COTL1 HDAC4 C1QA MYL9 ANXA1 H4C3 SAT1 ITGA9 CCL23 HSPB1 STAT3 TUBB4B PTTG1 ITGB8 WNT5B PTK2 DHRS2

Column: 42003_2025_8799_MOESM4_ESM.xlsx-Fig_3-Unnamed_28
Genes (610): PTK2 TEK ADIPOQ IL10RA SPP1 DUSP5 VEGFB STAT4 COL6A2 AZU1 ADGRL1 CD14 TLR4 S100A10 IL15 MAPK13 SCGB3A1 GADD45B ANXA1 FES EPHB6 MMP7 G6PD CTSG BMPR2 PPARG TLR1 PTTG1 IL2RG PTGES3 IFNA1 HLA-DRB5 COTL1 RARRES2 FLT1 IL6 ADGRF3 MAP1LC3B DLL1 ENG IER3 VTN CCL21 COL5A3 DMBT1 HLA-DQA1 KRT17 SMAD4 OSMR FGFR1 MXRA8 PTK6 IL17RA CCL4 ADIRF S100A9 HLA-DPB1 MARCO ACVR1 FZD1 SNAI2 QRFPR CRP CIITA IL12A GLUL FZD7 KRT23 ARHGDIB IL20RA EPHB2 KRT6C BBLN OAS3 COL4A1 ITGAV ABL1 SELENOP GZMB SOX4 COL1A2 TAP1 S100A4 NANOG MRC2 IRF3 LMNA MYL9 NRXN1 DHRS2 BCL2L1 H2AZ1 CD47 CHEK1 MAF ELANE NRG1 KRT19 CXCL10 TIMP1 FPR1 SERPINA3 CHEK2 CD68 BGN ATR WNT3 PPARA IL12RB2 RXRB ITGA9 PDGFA COL4A2 STMN1 GZMH CSF1R RPS4Y1 NOD2 SQSTM1 HILPDA PSAP CD34 SUCNR1 IL34 KRT7 ATG10 KRT8 IL22RA1 KRT18 RXRA DDR2 EFNA1 IL24 CSF2RB DST KRT6A OAS1 BST2 CLCF1 RYK CD9 HDAC11 KRT20 ICAM2 LAG3 MZT2A IL11RA ACKR3 LYN C1QB HSP90AA1 ST6GAL1 ZFP36 TGFB1 CIDEA MGP MRC1 LPAR5 PLA2R1 TNFRSF12A STAT5A HSPA1B LUM TAP2 TYMS SMARCB1 PDGFC ITGB1 ITGA2 ITGA5 CHI3L1 SMAD3 CD2 RB1 TP53 CFLAR ADGRG1 LEFTY2 S100A6 MST1R SYK DUSP6 CXCR4 GPR183 IGF1R CD48 IL23A STAT1 CD276 CD53 JAK1 HBA1 CCL3L3 SPARCL1 PARP1 HSP90B1 POU5F1 GPNMB NRG4 KITLG ERBB3 WNT9A SEC61G MMP12 CXCL16 COL6A3 HSD3B2 TNFRSF1B ADGRL4 CD164 SOX2 VIM YES1 LTBR UPK3A FN1 CEACAM6 JAG1 S100A2 INHA RARG HCK PDCD1 DUSP4 TIGIT CSF1 REG1A SRC AZGP1 CLDN4 IL10RB TNFRSF10D NFKBIA RPL22 TUBB CD74 BIRC5 CD44 FYB1 GDF9 ITGA3 HDAC1 GSTP1 IL16 RSPO2 VEGFA VEGFD CCL2 COL3A1 EPCAM CALM3 HLA-DPA1 DDR1 JUN CD52 DPP4 TNFRSF21 TGFB3 CD4 IGFBP5 WNT7B NPPC SMAD2 BAG3 CSF2RA CXCL2 KRT13 IL27RA WNT10B ITGA6 HCAR3 IL17RE ADGRE2 MIF PLAC8 GNLY CD84 HPGDS DDC NOTCH3 RPL21 RARA CD8A RUNX3 LGALS3 EZR CEACAM1 SOD1 GDF15 LTB GSN CALM1 IRF4 SAT1 PCNA CSK PHLDA2 RELT IL13RA1 MAML2 S100P THBS2 IFNAR2 SRGN VSIR TNFRSF11A CASP8 DCN CCRL2 IFITM3 IL2RA TNFRSF10B C1QC CTSW LDLR SERPINA1 RGS1 CD55 CD59 ITGB8 TGFBR1 IFNGR2 GPX3 TM4SF1 HDAC5 FOS FKBP11 IL17D CD3E SLC2A1 RGS2 NKG7 IL32 IL6ST ACE2 FOXF1 IL11 CD86 CD70 ICAM1 ANXA2 COL27A1 MMP14 TNFSF10 IFITM1 HAVCR2 MMP9 SAA2 ITGAX CD5L MX1 IL17RB ARTN TFEB ENTPD1 SNAI1 FCER1G RAC2 KLRK1 PIGR ITGB4 MYC IL1RAP HCST CD209 IFNAR1 BMP1 KRT1 MPO HIF1A OAS2 CD24 SLC40A1 EPHB3 DUSP1 GPBAR1 TNFRSF18 TNFRSF11B OLFM4 SIGIRR OASL LAMP2 LGALS1 ARF1 JAK2 HLA-E CD300A HLA-DRA FZD4 COL12A1 RGS5 CCR1 ITGB6 BMP3 LIF CRIP1 SPOCK2 EGFR CYSTM1 TGFBR2 BTG1 FZD5 ADGRE5 FGR MMP2 SPINK1 TOP2A MMP19 STAT5B RPL32 STAT6 TNFRSF14 TYROBP PTGDR2 HSPA1A RIGI ATG12 BCL2 SPRY4 ICOSLG NOTCH1 EZH2 TLR3 ALCAM DDIT3 IGF2R XBP1 CD58 IL18 CASP3 LYZ SAA1 IL4R TSHZ2 CAMP BMP5 TPSB2 TNFRSF9 GPX1 ADGRG6 EPHA2 IL1RN MAPK14 RELA CXCL3 FGF7 ESR1 FFAR3 CSHL1 VCAN IFNL3 MTOR MKI67 MMP1 PTGS1 BID CD163 CXCL12 HLA-B WNT5B SPRY2 RAMP1 S100B CALB1 TPM1 SREBF1 FZD6 ADGRA3 H4C3 CAV1 HLA-DQB1 FGF1 COL18A1 AGR2 CTNNB1 CLEC12A KRT15 PNOC C11orf96 BMP2 CD63 RGCC TNFSF14 ERBB2 TNFRSF1A CCL28 CXCL8 LY6D DNMT1 SOSTDC1 EFNA4 CCR7 CCL3 CALD1 IFIH1 CX3CL1 TPM2 SFN MT2A KRAS ITGB2 APOD INHBB KRT4 SERPINB5 COL5A1 CD37 IL15RA MT1X PTGES2 CXCL9 THBS1 CDKN1A RPL37 HSP90AB1 IGFBP6 GDF10 PRSS2 ADGRG3 MET ANXA4 CDH1 CD81 RAC1 FCGR3A MS4A4A IGFBP7 MECOM COL17A1 KRT16 CD83 COL9A2 DNMT3A CCL20 CLEC2B TAGLN LCN2 PTGDS LAIR1 EMP3 APP IL1R1 GLUD1 CLEC7A HSPB1 RPL34 B2M COL6A1 HLA-C TUBB4B AREG CD274 CUZD1 KLF2 COL1A1 CCL8 CCL5 ETV4 HDAC4 SOX9 CDKN3 TYK2 PTPRC WIF1 MMP10 EFNB2 TOX TSC22D1 TLR8 ITGB5 ETS1 UBE2C ACVRL1 HDAC3 CLEC4E AKT1 ESAM SOD2 IFNGR1 KRT5 YBX3 EIF5A EPHB4 FABP5 XCL1 HLA-DRB1 NR1H2 CLEC4A HLA-A ATG5 NOSIP TNFRSF19 CLOCK SCG5 LGALS9 GDF6 CENPF NR1H3 BMP4 C1QA HMGB2 ITGAM ABL2 MERTK CCL18 NDRG1 BTK CXCL14 CALM2 CCL26
